Source: Rummagene, which extracts columns of genes from supplementary tables. Genes are given as human symbols even where the study used another organism, and not in the table's order.

Genes (22): UBE3C, BST2, TRIB2, SDC4, NRCAM, PLCB2, DEPDC1B, BGN, PDE2A, NID1, BMP4, CXCL1, SPP1, MYOF, ART3, UCP2, PAK1, ENPP2, RAI14, RNF11, HMGCS1, ADORA1
Column: CTM2-12-e722-s002.docx-0-Gene_symbol
Caption: differentially expressed genes, including the previously reported melanoma‐promoting genes, was generated (Figure 3A, Table **S2**)  Supporting information  Click here for additional data file

Genes (13): EEF2K, NRCAM, BMP4, SPP1, NID1, PLCB2, GAPDH, STAT3, ENPP2, RNF11, ART3, BST2, PDE2A
Column: CTM2-12-e722-s004.docx-0-Gene_symbol
Caption: MA, USA. Gene expressions were normalised to GAPDH expression. Primers are summarised in Table **S1**  Supporting information  Click here for additional data file

Paper: PMC8858631
